Gene lists read by software from the paper's tables and supplementary files (Rummagene). Names were converted to human gene symbols, whatever the organism studied; row order is not kept.

Genes (10): DGCR2, LRRTM1, SLITRK1, CLIC6, SLC1A1, SLCO5A1, GRIK2, SLC26A7, LRTM1, CBLN2
Column: tp201275a.nxml--Candidate
Caption: have directly disrupted genes (Table 1), whereas the remainder have breakpoints within intergenic regions (**Table 2**)  Candidate genes located near translocation breakpoints in Tourette syndromeCBLN2LRRTM1LRTM1SLITRK1SLCO5A1SLC26A7GRIK2SLC1A1CLIC6DGCR2

Paper: PMC3565204
